Paper: PMC11092975
Source: Rummagene, which extracts columns of genes from supplementary tables. Genes are given as human symbols even where the study used another organism, and not in the table's order.

Column: idr-17-1869.nxml-Table_1-Mutation_Site
Genes (6): STAT1 IL17RC TRAF3IP2 CARD9 AIRE IL17RA
